Source: Rummagene, which extracts columns of genes from supplementary tables. Genes are given as human symbols even where the study used another organism, and not in the table's order.

Genes (284): ABCG1, ABHD10, ADGRA2, ADNP, AKAP17A, AKT2, ALG8, ANGPTL1, ANKRD22, ANKRD36, ANKRD49, APBB1IP, API5, ARL1, ARNT, ASXL2, ATF5, ATP10D, ATP6V0E2, ATP6V1H, ATR, B4GALT7, BANK1, BBX, BCAT1, BIRC3, BLNK, BLOC1S2, C12orf76, C17orf100, C1GALT1C1, CARD11, CARMIL1, CASK, CBLB, CCDC50, CCDC88A, CCR7, CD22, CD79A, CDK14, CDK19, CDK5RAP3, CDKL1, CEP295, CETN3, CFLAR, CIITA, CIPC, CKAP4, CLIC4, CMC2, COBLL1, CXXC5, CYLD, DCAF16, DDX21, DDX46, DDX6, DENND1C, DERL1, DIPK1A, DNASE1, DTWD1, DUSP22, DYNLT3, EHD1, EHD4, ELK4, EML4, EML6, ENPP2, EPOR, ERCC1, ERF, ETS1, ETV6, EVI2A, FAM110A, FAM219B, FBXL14, FBXO33, FBXW7, FCGR2B, FCMR, FCRL5, FGD2, FLI1, FNDC3A, FOXK2, FOXP1, GAB1, GET4, GGA2, GLS, GNAS, GON4L, GPR174, GRIK5, H2BC12, H6PD, HAUS5, HDAC9, HMBOX1, HOXD8, HYPK, IFNG, IKZF3, IL10RA, IL17RB, IL21R, IL2RA, IL7R, IMPDH2, IPO8, IQSEC1, ITGAL, ITPKB, JAK3, KCNA3, KCNAB1, KIF1C, KIF2A, KLHL14, KLHL22, KLHL5, KMT2A, KMT2C, KPNB1, LAX1, LDHB, LIMD1, LINS1, LMNTD2, LRRC37A3, LYSMD4, MAML2, MAP1LC3A, MARCHF1, MARS2, MAU2, MBNL2, MDFIC, MEF2C, MLH3, MORC3, MRPL19, MRPS27, MSH6, MSI2, MTRF1, MTX3, MXRA7, NAB1, NABP1, NAPEPLD, NCBP1, NHLRC3, NR2C1, NR3C1, NTAQ1, NUP54, ORC3, OSBP, OXR1, PAAF1, PAIP1, PARP15, PAX5, PBX2, PDS5A, PIGF, PIK3CA, PLCG2, PLRG1, PMS1, POLH, POU2AF1, POU2F2, PPM1K, PPP2R5C, PPP4R2, PRKCB, PRRC2B, PSEN1, PSMB2, PSMC2, PTP4A3, PTPRG, RAB30, RALGPS2, RANBP3, RANBP9, RASAL2, RASGRP3, RASSF5, RASSF6, RECQL, RFT1, RHOH, RHOQ, RIOX2, RNF185, RPS15A, RPS27L, RUBCN, SAMD9L, SAR1A, SEC14L1, SECISBP2L, SEPTIN11, SGSM3, SKIL, SLC15A2, SLC2A6, SLC39A13, SLC6A16, SMAD2, SMAD5, SMARCD1, SMC1A, SP110, SPART, SPATA13, SPON1, SRPRA, SRSF1, SRSF11, SRSF4, SSR1, ST6GAL1, STAMBPL1, STAP1, STIM2, SYK, TACC1, TAF9, TAGAP, TARP, TBL1XR1, TCEANC, TCF4, TEX10, TGOLN2, THAP5, THEM4, TLE4, TLK1, TMED10, TMEM242, TMEM80, TMF1, TNFAIP8, TOB2, TOMM70, TPR, TRIO, TSN, TSPAN31, TTC5, TXNL4B, UBA3, UBE2G2, UBQLN1, USO1, USP10, USP3, WWC3, ZC3H15, ZCCHC7, ZDHHC21, ZFYVE16, ZMAT1, ZNF254, ZNF260, ZNF280B, ZNF302, ZNF322, ZNF441, ZNF688, ZNF786, ZNF79, ZSCAN25, ZSCAN30
Column: 6728128.f1.xlsx-Supplement_Table1-Unnamed_4
Caption: Supplementary Table 1. Upregulated gene sets in WM with 6q del compared with WM without 6q del. The sheet contains 428 probe sets. Among them, the first 342 probes that were allocated to genes or loci are shown according to Entrez Gene number in ascending order, and the remaining 86 probes that were not allocated to loci are shown according to fold changes in descending order. Supplementary Table 2. Downregulated gene sets in WM with 6q del compared with WM without 6q del. The sheet contains 112 probe sets. Among them, the first 98 probes that were allocated to genes or loci are shown according to Entrez Gene number in ascending order, and the remaining 14 probes that were not allocated to loci are shown according to fold changes in ascending order  Click here for additional data file

Genes (81): ABCD1, AIF1, ALKBH7, ANKRD50, AP5S1, AR, ATP6V0D2, BRI3, C19orf25, CABLES1, CD69, CELF2, CLCN5, CLDN18, COL5A1, COX16, COX6A1, CPT1A, DAAM2, DDX19B, DDX3Y, DNAH1, DNAJC5, DUSP1, DYNLT5, FAM120B, FHDC1, FNIP2, GTPBP10, HDAC2, HFE, HIGD2A, IGFBP5, IGSF9, INSR, JUP, KCNK1, KLF9, KRAS, LAMP5, MAP3K7, MARVELD2, MYEF2, NOM1, NR0B1, OCLN, ORAI2, OTULINL, PLD1, PLXNA3, PRPF31, PTGIR, QSOX1, RALBP1, RCC2, RHEB, RIT1, SCOC, SINHCAF, SMIM10, SPINT2, SPRN, SSBP3, ST6GALNAC4, SULF1, TBC1D31, TESMIN, THSD4, TIMM10, TKT, TNFRSF4, TNPO2, TNS1, TOLLIP, TRAF3IP2, TRIB3, TTBK2, TUBA1B, UQCRC2, ZFP36L1, ZNFX1
Column: 6728128.f1.xlsx-Supplement_Table2-Unnamed_4

Paper: PMC6193339
